Gene lists read by software from the paper's tables and supplementary files (Rummagene). Names were converted to human gene symbols, whatever the organism studied; row order is not kept.

Genes (5): MT-CO1 MT-CO2 MT-CYB MT-ND2 MT-ND4
Column: 41467_2020_16765_MOESM8_ESM.xlsx-Supplementary_Data_5A-Gene_name
Caption: A1d1 haplotype compared with sixteen other major dog haplotype groups (Fig. 2a, Supplementary Data **5**)  Supplementary Data 5

Genes (8): MT-ATP6 MT-CO1 MT-CO3 MT-CYB MT-ND1 MT-ND4 MT-ND4L MT-ND5
Column: 41467_2020_16765_MOESM8_ESM.xlsx-Supplementary_Data_5B-Gene_name
Caption: A1d1 haplotype compared with sixteen other major dog haplotype groups (Fig. 2a, Supplementary Data **5**)  Supplementary Data 5

Genes (13): MT-ATP6 MT-ATP8 MT-CO1 MT-CO2 MT-CO3 MT-CYB MT-ND1 MT-ND2 MT-ND3 MT-ND4 MT-ND4L MT-ND5 MT-ND6
Column: 41467_2020_16765_MOESM9_ESM.xlsx-Supplementary_Data_6B-Unnamed_1
Caption: from three different horizontal transfer events (Supplementary Fig. 1, Supplementary Data 1, Supplementary Data **6A**)  Supplementary Data 6

Genes (7): POLG POLG2 POLRMT TEFM TFAM TFB2M TWNK
Column: 41467_2020_16765_MOESM9_ESM.xlsx-Supplementary_Data_6C-Unnamed_1
Caption: from three different horizontal transfer events (Supplementary Fig. 1, Supplementary Data 1, Supplementary Data **6A**)  Supplementary Data 6

Paper: PMC7297733
